Paper: PMC9985635
Source: Rummagene, which extracts columns of genes from supplementary tables. Genes are given as human symbols even where the study used another organism, and not in the table's order.

Column: 41467_2023_36892_MOESM9_ESM.xlsx-Figure_5e-Figure_5e
Genes (43): CA14, CKS1B, MFGE8, TNFSF4, HLA-DRB5, EVA1A, IGFBP7, LPL, NREP, LY96, DCT, TIMP3, CRYAB, APOE, TYMS, EEF1G, HMGB1, PTMA, TRIM22, FBL, PCLAF, ISYNA1, LCP1, SNRPG, GPR155, PIK3IP1, SRPX, ANP32E, GJB1, CYP27A1, MATN2, THBD, LGALS3, FBXO32, MCM7, DDX39A, SLC26A2, SERPINE2, RNASEH2A, PAFAH1B3, SNRPB, FCRLA, LYRM9

Column: 41467_2023_36892_MOESM9_ESM.xlsx-Figure_S5-Figure_S5_gene_signatures_used_in_the_heatmaps
Genes (7): PECAM1, ITGA4, ITGAX, ITGB7, ICAM2, ITGA2, ITGAM

Column: 41467_2023_36892_MOESM9_ESM.xlsx-Figure_S5-Unnamed_1
Genes (63): PNRC1, DNAJB4, IGFBP7, NAMPT, KLF6, GAS6, PSEN1, L1CAM, CXCL11, NFKB2, IL15, NFE2L2, RHOB, NINJ1, CD40, PVR, BIRC2, CD82, TAP1, MX1, DDR1, ATF3, IFNAR1, ITGA5, HLA-A, HIF1A, GADD45A, STXBP1, STAT3, ATP2A2, IL1R1, SGMS2, KRT8, HLA-B, TNFRSF9, KDM6B, SERPINE1, TAPBP, B2M, XAF1, HLA-C, PLAU, IFNGR1, IL15RA, GM2A, CSTB, IRF1, CLU, CX3CL1, FOSL2, IFIT3, CSF1, STAT1, CXCL10, IFIT2, CCL2, ATP2C1, ACVRL1, RCAN1, BST2, ISG15, MUC1, IL6

Column: 41467_2023_36892_MOESM9_ESM.xlsx-Figure_S5-Unnamed_2
Genes (20): GZMB, TNFSF10, CD27, CD55, THY1, SCIMP, SCGB1A1, PTGER2, TRAF3, AS3MT, FAS, GZMA, PRF1, AP1G1, ZEB2, BCL2, S1PR5, TNFRSF9, CD44, KLRG1

Column: 41467_2023_36892_MOESM9_ESM.xlsx-Figure_S5-Unnamed_3
Genes (10): IFNG, CSF2, IL1B, CCL4, CCL5, CCL3, CXCL12, CCL1, TNF, IL10

Column: 41467_2023_36892_MOESM9_ESM.xlsx-Figure_S5-Unnamed_4
Genes (29): CCR7, CD96, CCR5, CX3CR1, IL27RA, KLRK1, PDCD1, TNFRSF1A, CD38, IL12RB1, CD160, TNFRSF4, CD226, KIT, TIGIT, KLRC1, LAG3, CXCR4, IL12RB2, TNFRSF1B, NCR1, TNFSF14, TNFRSF18, CXCR6, SELL, KLRD1, ITGB2, CD69, TNFRSF12A
